Paper: PMC9130323
Source: Rummagene, which extracts columns of genes from supplementary tables. Genes are given as human symbols even where the study used another organism, and not in the table's order.

Column: 41467_2022_30512_MOESM4_ESM.xlsx-Gene_expression_features-Gene_Symbol
Caption: most predictive features, we determined the top microbial genera and top genes (Supplementary Data **2**)  Supplementary Data 2
Genes (1156): AAK1, ABAT, ABCA8, ABCC5, ABCD1, ABHD16A, ABI2, ABLIM1, ACACB, ACADL, ACCS, ACSF2, ACSL5, ACTA1, ACTR6, ADAMTS14, ADAMTS15, ADAMTS5, ADAMTSL2, ADAMTSL5, ADAT2, ADCY1, ADCY2, ADGRD2, ADGRG2, ADGRL1, ADM5, ADPRHL1, ADRB1, ADRB2, ADTRP, AEBP1, AFF2, AFTPH, AGA, AHRR, AK7, AKAP17A, AKIP1, AKR7A3, ALDH1A1, ALDH1A2, ALDH8A1, ALG13, ALG1L2, ALG6, ALKBH3, AMPD3, ANAPC13, ANK3, ANKLE1, ANKMY1, ANKRD28, ANKRD65, ANKS1B, ANO5, AP3S2, APEH, APH1B, APOL4, AR, ARFGAP2, ARHGAP29, ARHGAP6, ARHGDIB, ARHGEF26, ARHGEF5, ARID1B, ARL4A, ARSG, ASB2, ASB9, ASCC1, ASF1A, ASPH, ASTN2, ATCAY, ATG2B, ATOH8, ATP10B, ATP1B3, ATP6V1B1, ATRX, ATXN7L1, AUH, B4GALNT1, B4GALNT4, B4GALT3, B4GAT1, B9D1, BACE2, BAG2, BAHCC1, BAIAP2, BCAS1, BCL2L14, BCORL1, BDH1, BDKRB1, BEAN1, BEX4, BLMH, BLVRB, BMAL1, BMP2, BNIP2, BOLA1, BRIX1, BRSK2, BTRC, C17orf100, C18orf32, C1QL3, C1QTNF4, C1orf216, C1orf52, C1orf53, C21orf91, C3orf18, C3orf38, C4orf46, C6orf120, C6orf47, C6orf52, C6orf58, C6orf62, C8G, CA12, CA14, CA2, CAAP1, CABP4, CABYR, CACNA1G, CAMTA2, CARD14, CATSPERB, CAVIN3, CBARP, CBLL1, CC2D2A, CCDC12, CCDC122, CCDC13, CCDC188, CCDC198, CCDC32, CCDC71, CCDC87, CCDC9B, CCL20, CCN2, CCR2, CCZ1, CCZ1B, CD101, CD163L1, CD28, CD46, CD58, CDC7, CDCA2, CDCA8, CDH26, CDHR3, CDK18, CDK6, CDKN2C, CDKN3, CDNF, CDS2, CELSR3, CEMIP, CEP112, CEP250, CEP78, CFDP1, CGN, CHAC2, CHAF1B, CHGB, CHIT1, CHODL, CHORDC1, CHST14, CIART, CIMIP2B, CISH, CLASRP, CLDN18, CLDN9, CLEC2D, CLMP, CLPP, CLTRN, CMIP, CMYA5, CNIH2, CNOT6L, CNTNAP1, CNTNAP2, COL11A2, COL13A1, COL21A1, COL22A1, COL6A1, COL8A2, COQ7, CORO2B, CPLX1, CPS1, CRCP, CREBRF, CRELD1, CRY2, CRYL1, CSF3R, CSGALNACT1, CST6, CSTA, CTDP1, CTF1, CTTN, CXCL5, CXCL8, CXCR2, CXorf38, CYB561D1, CYP3A7, CYP4V2, CYSLTR2, CYTH3, DACT2, DALRD3, DAZAP1, DBP, DCAF11, DCBLD2, DCTD, DCUN1D1, DCX, DDB1, DDX11, DHRS12, DHX16, DHX30, DKK1, DLG2, DLGAP1, DLGAP3, DLK2, DLL4, DMBX1, DNA2, DNAJC3, DNALI1, DOCK8, DOK3, DOK5, DONSON, DPEP2, DPF1, DPF2, DPP9, DPYSL4, DRAM1, DRAXIN, DRG2, DSC3, DSCC1, DSN1, DUSP6, DYNC1H1, DYNC1LI1, DYNC1LI2, DYRK1B, EAF2, ECH1, EDA, EDNRA, EDNRB, EFCAB12, EFCAB6, EFNA5, EFNB1, EFNB2, EGFL6, EGLN1, EID3, EIF4E3, ELFN2, ELMOD2, ELP6, EMC1, EME1, EMILIN3, EML4, ENAM, ENPP4, ENPP5, EP300, EPHB3, EPM2AIP1, ERBB3, ERG, ERICH5, ERO1A, ERRFI1, ESD, ESM1, ETFB, EXO1, EXTL2, EYS, F2RL1, F2RL3, F5, F8A1, FA2H, FAAH, FABP4, FABP6, FAM120B, FAM131A, FAM168B, FAM177B, FAM216A, FAM220A, FAM227B, FAM24B, FAM43A, FAM9A, FANK1, FARSB, FBXL22, FBXL5, FBXO25, FBXO46, FCGBP, FCRLA, FDXACB1, FERRY3, FEZ1, FGD3, FGF1, FHDC1, FHOD3, FKBP14, FKBPL, FLNC, FOSB, FOXC2, FOXE1, FOXO4, FOXP3, FPGT, FPR3, FRAT1, FRMD5, FRS3, FRZB, FSD1L, FUS, FUT4, FYN, FZD2, FZD8, G6PD, GABBR1, GABRP, GALK2, GALM, GALNT12, GALNT14, GALNT2, GALNT7, GATC, GATM, GBP2, GCNT4, GDF7, GEMIN8, GGACT, GGH, GID4, GJA1, GLT8D1, GLUD2, GLYCTK, GMPR, GNAI1, GNAZ, GPAT4, GPC4, GPR108, GPR150, GPR37L1, GPSM2, GPT, GPX3, GRAMD1C, GRAMD2B, GRB10, GRB14, GRIK2, GRIPAP1, GRPEL2, GSDMB, GSTT2B, GTF2B, GTF2H1, GTF2H4, GTPBP4, GZMB, H2BC12, H2BC15, H3C6, HACD4, HARBI1, HBB, HDAC2, HDDC2, HELZ2, HENMT1, HERC6, HEXIM1, HHEX, HHLA2, HINFP, HJURP, HLA-DRB5, HLA-G, HLF, HMGA2, HMGXB3, HNMT, HNRNPA3, HOMEZ, HOXA2, HOXA3, HOXA4, HOXC13, HOXC4, HRK, HSPA1B, HSPA6, IBTK, ID2, IDNK, IER5L, IFNLR1, IFRD2, IFT56, IGF2BP2, IL11, IL12A, IL15, IL7R, ING1, INPP4B, INSL3, INTS14, INTS5, INTS8, IPCEF1, IQGAP2, IRF2BPL, IRX5, ISOC1, ISOC2, ITGA5, ITGA8, ITGAM, ITGB1BP1, ITM2B, ITPRID2, ITPRIPL1, JAG1, JMJD6, KAT14, KATNB1, KBTBD3, KCNAB3, KCND2, KCNE3, KCTD14, KDF1, KIAA0513, KIF17, KIF2C, KIF3B, KIFBP, KLC4, KLHDC7A, KLHDC8A, KLHL22, KLHL9, KLK6, KLLN, KPNB1, KRCC1, KRT80, KRT81, LACC1, LARGE2, LARP1B, LCLAT1, LCMT2, LDLRAD3, LDOC1, LEMD2, LETM2, LGALS8, LHX2, LILRA4, LIMCH1, LIPE, LIPT1, LMAN2L, LMCD1, LMNB2, LPAR2, LRATD2, LRCH3, LRP8, LRRC1, LRRC17, LRRC19, LRRC34, LRRC36, LRRC46, LRRFIP2, LRRK2, LTB, LTBP4, LY6D, MACIR, MACO1, MAD2L1, MAP10, MAP2, MAP2K6, MAP2K7, MAP3K1, MAP3K4, MAPDA, MAPK12, MAPK1IP1L, MASP1, MAST4, MATR3, MBOAT2, MBOAT4, MBOAT7, MCF2, MCM3, MCM8, MCOLN2, MEAF6, MEI1, MEMO1, METTL24, MFAP4, MFSD2A, MGAM, MGAT4A, MGAT5B, MGLL, MGMT, MIEF2, MIMS1, MINPP1, MISFA, MITD1, MKNK1, MLC1, MLLT11, MMD, MMP24, MMP28, MMP3, MMP9, MON1B, MORC4, MORN4, MOV10, MPHOSPH6, MRFAP1L1, MRGPRF, MRPL38, MRPL50, MRPL9, MRPS6, MSANTD3, MSH3, MSL1, MSMO1, MT-ND4L, MTAP, MTCL2, MTMR11, MTPAP, MX2, MXD1, MXD3, MYB, MYBPC1, MYLIP, MYO1C, MYO1H, MYO5C, MYZAP, NAA40, NAIF1, NALF2, NANS, NAT10, NAXD, NBAS, NBPF1, NBPF15, NBPF26, NBPF8, NBPF9, NCAM2, NCAPD2, NCBP3, NCF2, NDC80, NDRG3, NDUFB11, NDUFC2, NEB, NEIL3, NETO2, NF2, NGFR, NHLH1, NICN1, NIFK, NINJ2, NIT2, NKAIN4, NKIRAS1, NKX3-1, NME5, NMNAT1, NMU, NOD1, NOG, NOL9, NOP58, NPAS2, NR1D1, NR1D2, NR6A1, NREP, NRP1, NRTN, NSMCE3, NSUN6, NSUN7, NUDT13, NUDT7, NUF2, NUP37, NUTM2G, OCIAD2, OCLN, ODAD1, ONECUT2, ORAI2, ORC1, ORC6, OSCP1, OXTR, P4HA2, PACRGL, PAPSS2, PAQR8, PARK7, PARP3, PAX8, PCDHA10, PCDHB12, PCDHB8, PCDHGA1, PCDHGB1, PCED1B, PCGF3, PCID2, PCLO, PDCL3, PDE2A, PDE4C, PDE4D, PDE6G, PDGFA, PDK4, PEAR1, PEX11A, PGBD4, PGCKA1, PGF, PHAF1, PHF21A, PHGDH, PHKA1, PHOSPHO2, PHYHD1, PIERCE2, PIGZ, PIP4P2, PITRM1, PKDREJ, PKP2, PLA2G5, PLAA, PLAAT2, PLCG1, PLCXD3, PLD4, PLEK, PLEK2, PLEKHB1, PLEKHG4B, PLEKHJ1, PLIN2, PLK1, PLOD3, PLPP7, PMEL, PML, PMS1, POC1A, POFUT2, POLB, POLR3A, POLR3GL, POMT1, POMZP3, POP4, POR, POTEI, POU4F1, PPAT, PPFIA2, PPFIA4, PPFIBP2, PPID, PPIL3, PPP1R11, PPP1R14A, PPP1R15A, PPP1R1C, PPP1R3B, PPP2R2B, PPT2, PRAME, PRCP, PRDM15, PRELID2, PREP, PRF1, PRKN, PRMT6, PROSER2, PROX1, PRPF19, PRPF39, PRPF8, PRRT3, PRTG, PRXL2A, PSD4, PSMD10, PSPC1, PSRC1, PTEN, PTER, PTGFR, PTGFRN, PTPRB, PTX3, PUM3, PXDNL, PZP, QTGAL, RAB11FIP3, RAB29, RAB42, RABGEF1, RAC3, RAD18, RAD54L, RAPGEF4, RASA4, RASGEF1B, RAVER2, RBCK1, RBFA, RBFOX3, RBM11, RBM38, RBPJ, RCN1, RDX, RELA, REM2, REXO2, RGL3, RGS13, RGS17, RGS20, RGS4, RHBDD3, RHBDF1, RHBDF2, RHEBL1, RHOU, RIMS1, RMC1, RNASEL, RNF112, RNF185, RNF2, RNF208, RNF212, RNF215, RNF24, RNF8, RPAP1, RPSA, RRAGC, RRBP1, RRP1B, RTTN, RYR2, S1PR4, SACK1D, SACK1H, SAMD12, SAMD14, SARDH, SBK1, SDCBP2, SDS, SEC61A2, SEMA4D, SEMA5A, SENP5, SERPINA1, SERPINA5, SERPINB13, SERPINH1, SERPINI1, SERTAD2, SESN1, SETBP1, SF3B2, SFMBT1, SFPQ, SFTPD, SGCE, SGPP2, SH2D2A, SH3BGRL, SH3D19, SHANK2, SHC4, SHLD1, SHLD3, SHPK, SIK1, SIM2, SIPA1L2, SIRPB2, SIRT1, SIRT3, SIRT4, SIRT5, SIX1, SKA3, SKAP2, SLAIN1, SLC12A2, SLC13A5, SLC16A1, SLC16A10, SLC16A12, SLC16A2, SLC16A4, SLC16A6, SLC18B1, SLC1A5, SLC1A7, SLC22A23, SLC23A1, SLC25A20, SLC25A45, SLC26A6, SLC26A7, SLC2A9, SLC35E3, SLC35F1, SLC41A3, SLC44A3, SLC52A2, SLC52A3, SLC60A1, SLC60A2, SLC7A8, SLC9A9, SLC9B1, SLITRK5, SMAD4, SMARCA4, SMCO4, SMG7, SMIM24, SMIM3, SMIM30, SMN2, SMYD2, SNRPA1, SNRPD3, SOCS2, SORBS2, SOX12, SOX13, SOX9, SP6, SPAG5, SPATA6, SPATS2, SPDYE3, SPINK6, SPOUT1, SPRED3, SPTBN2, SPTBN5, SPTLC3, SPTSSA, SRD5A1, SREK1IP1, SRGAP3, SRI, SRPK1, SRPK2, SRR, SRRD, SSBP3, SSTR2, ST3GAL2, ST8SIA4, STAR, STAT5A, STEEP1, STIM2, STK32A, STRADA, STRADB, STRIP1, STX18, STX1A, SULT1B1, SULT4A1, SUMF2, SUOX, SUSD1, SWSAP1, SYCE1L, SYT12, TADA2B, TAF3, TAP2, TARDBP, TAS1R3, TBC1D22B, TBC1D3L, TBC1D8, TBC1D9, TBCK, TCEAL8, TCEANC, TCERG1L, TCF20, TCF23, TDP2, TEAD1, TEC, TECR, TEF, TET1, TEX264, TF, TFAP2A, TFPI, TGOLN2, TICAM1, TIGD7, TIMELESS, TJAP1, TJP2, TK2, TLCD2, TLCD4-RWDD3, TLE1, TM2D1, TM4SF1, TMBIM4, TMCO1, TMCO4, TMED1, TMED7, TMEM108, TMEM116, TMEM167A, TMEM182, TMEM230, TMEM231, TMEM266, TMEM42, TMEM71, TMEM98, TMIGD2, TNFAIP8, TNFRSF11B, TNFRSF13C, TNFSF13, TOM1, TOM1L2, TPGS1, TPGS2, TRIB2, TRIB3, TRIM21, TRIM9, TRIP4, TRMT10C, TRMT2B, TRNP1, TROAP, TRPC6, TSNAXIP1, TSPAN1, TSPAN14, TSPAN6, TSPAN9, TSPYL2, TTC28, TTC3, TTC39A, TUBB2B, TUBB8B, TUBGCP5, TULP1, TXK, TYW1B, UBR4, UQCC5, URB1, URM1, USP19, USP24, USP28, USP35, UST, UTP11, UTP14A, VASH1, VAT1, VAV2, VAV3, VCF1, VCX, VCX2, VCX3A, VCX3B, VEGFC, VPREB3, VPS36, VSIG8, VTN, VWA5B2, WBP2NL, WDCP, WDR25, WDR48, WDR82, WDTC1, WEE1, WIPF3, WNT3A, WWC3, XRRA1, YBX1, YWHAG, YWHAH, ZBED1, ZBTB2, ZBTB32, ZBTB35, ZBTB4, ZCCHC12, ZDHHC23, ZFAND4, ZFP69, ZFP82, ZFPL1, ZFR, ZFR2, ZFYVE1, ZFYVE21, ZHX3, ZKSCAN7, ZMYND12, ZNF136, ZNF154, ZNF160, ZNF174, ZNF257, ZNF266, ZNF316, ZNF320, ZNF350, ZNF442, ZNF474, ZNF488, ZNF501, ZNF502, ZNF506, ZNF516, ZNF518B, ZNF530, ZNF564, ZNF592, ZNF630, ZNF670, ZNF671, ZNF696, ZNF703, ZNF707, ZNF71, ZNF747, ZNF763, ZNF77, ZNF79, ZNF8, ZNF821, ZNF843, ZNF844, ZNF85, ZNF853, ZNFX1, ZSCAN18
